Gene lists read by software from the paper's tables and supplementary files (Rummagene). Names were converted to human gene symbols, whatever the organism studied; row order is not kept.

Genes (27): AQP1, DCC, FRS2, GLRA2, GLRA3, GLRB, JHY, NRP2, NTN1, PLXNA2, PLXNA3, PLXNA4, PLXNB1, PLXNC1, PLXND1, PTPRD, PTPRF, PTPRU, SEMA3A, SEMA3F, SLC4A5, SLC6A5, SLC6A9, TRIO, UNC5A, UNC5B, UNC5C
Column: Table_4.docx-0-Gene_ID
Caption: Click here for additional data file

Genes (26): AQP1, DCC, FRS2, GLRA2, GLRA3, GLRB, JHY, NRP2, NTN1, PLXNA2, PLXNA3, PLXNA4, PLXNB1, PLXNC1, PLXND1, PTPRD, PTPRF, PTPRU, SEMA3A, SEMA3F, SLC4A5, SLC6A5, TRIO, UNC5A, UNC5B, UNC5C
Column: Table_4.docx-0-gene_name
Caption: Click here for additional data file

Genes (994): ABAT, ABCA10, ABCA13, ABCA7, ACE, ACHE, ACTB, ACTL6B, ACTN4, ACY1, ADA, ADCY3, ADCY5, ADK, ADNP, ADORA2A, ADORA3, ADRB2, ADSL, ADSS2, AFF2, AGAP1, AGAP2, AGAP5, AGBL4, AGMO, AGO1, AGO2, AGO3, AGO4, AGTR2, AHDC1, AHI1, AHNAK, AKAP9, ALDH1A3, ALDH5A1, ALG6, AMPD1, AMT, ANK2, ANK3, ANKRD11, ANKS1B, ANXA1, AP1S2, AP2S1, APBA2, APBB1, APH1A, AR, ARHGAP11B, ARHGAP32, ARHGAP5, ARHGEF10, ARHGEF9, ARID1B, ARID2, ARNT2, ARX, ASAP2, ASB14, ASH1L, ASMT, ASPM, ASTN2, ASXL3, ATP10A, ATP1A1, ATP1A3, ATP2B2, ATP6V0A2, ATRX, AUTS2, AVPR1A, AVPR1B, AZGP1, BAZ2B, BBS4, BCAS1, BCKDK, BCL11A, BCORL1, BICDL1, BICRA, BIRC6, BRAF, BRCA2, BRD4, BRINP3, BRSK2, BRWD3, BST1, BTAF1, BTRC, C12orf57, C15orf62, C4B, CA6, CACNA1A, CACNA1B, CACNA1C, CACNA1D, CACNA1E, CACNA1F, CACNA1G, CACNA1H, CACNA1I, CACNA2D1, CACNA2D3, CACNB1, CACNB2, CADM1, CADM2, CADPS, CADPS2, CAMK2A, CAMK2B, CAMK4, CAPN12, CAPRIN1, CARD11, CASK, CASZ1, CC2D1A, CCDC88C, CCDC91, CCIN, CCNG1, CCNK, CCSER1, CCT4, CD276, CD38, CD99L2, CDC42BPB, CDH10, CDH11, CDH13, CDH22, CDH8, CDH9, CDK13, CDK8, CDKL5, CDON, CECR2, CELF4, CELF6, CEP135, CEP290, CEP41, CGNL1, CHAMP1, CHD1, CHD2, CHD3, CHD7, CHD8, CHKB, CHM, CHMP1A, CHRM3, CHRNA7, CHRNB3, CIB2, CIBAR2, CIC, CIMAP1D, CLASP1, CLCN4, CLIP2, CLN8, CLTCL1, CMIP, CMPK2, CNGB3, CNKSR2, CNOT1, CNOT3, CNR1, CNTN3, CNTN4, CNTN5, CNTN6, CNTNAP2, CNTNAP3, CNTNAP4, CNTNAP5, COL28A1, CORO1A, CPEB4, CPT2, CPZ, CREBBP, CSDE1, CSMD1, CSNK1E, CSNK1G1, CSNK2A1, CTCF, CTNNA2, CTNNA3, CTNNB1, CTNND2, CTTNBP2, CUL3, CUL7, CUX1, CUX2, CX3CR1, CYFIP1, CYLC2, CYP11B1, CYP27A1, DAGLA, DAPP1, DCC, DDC, DDHD2, DDX3X, DDX53, DEAF1, DENR, DEPDC5, DHCR7, DHX30, DIP2A, DIP2C, DIPK2A, DISC1, DIXDC1, DLG1, DLG2, DLG4, DLGAP1, DLGAP2, DLGAP3, DLL1, DLX2, DLX3, DLX6, DMD, DMPK, DMWD, DMXL2, DNAH10, DNAH17, DNAH3, DNER, DNMT3A, DOCK1, DOCK4, DOCK8, DOLK, DPP10, DPP3, DPP4, DPP6, DPYD, DPYSL2, DPYSL3, DRD1, DRD2, DRD3, DSCAM, DST, DUSP15, DVL3, DYDC1, DYDC2, DYNC1H1, DYRK1A, EBF3, EEF1A2, EFR3A, EGR3, EHMT1, EIF3G, EIF4E, EIF4G1, ELAVL2, ELAVL3, ELOVL2, ELP4, EMSY, EN2, ENPP1, EP300, EP400, EPC2, EPHB2, EPPK1, ERBIN, ERG, ERMN, ESR2, ESRRB, ETFB, EXOC3, EXOC5, EXOC6, EXOC6B, EXT1, FABP4, FABP5, FAM47A, FAN1, FAT1, FBN1, FBRSL1, FBXO11, FBXO33, FBXO40, FCRL6, FEZF2, FGA, FGF14, FGFR1, FHIT, FMR1, FOXG1, FOXP1, FOXP2, FRK, FRMPD4, FXN, GABBR2, GABRA3, GABRA4, GABRB2, GABRB3, GABRG3, GALNT10, GALNT13, GALNT14, GALNT2, GALNT8, GAS2, GATM, GDA, GFAP, GGNBP2, GIGYF1, GIGYF2, GLIS1, GLO1, GLRA2, GNAI1, GNAS, GNB1L, GOLM2, GPC4, GPC6, GPD2, GPHN, GPR37, GPR85, GPX1, GRIA1, GRIA2, GRID1, GRID2, GRID2IP, GRIK2, GRIK3, GRIK4, GRIK5, GRIN1, GRIN2A, GRIN2B, GRIP1, GRM5, GRM7, GSTM1, GTF2I, GUCY1A2, H2BC11, HCFC1, HCN1, HDAC4, HDAC8, HDLBP, HECTD4, HECW2, HEPACAM, HERC2, HIVEP2, HIVEP3, HLA-A, HLA-B, HLA-DPB1, HLA-DRB1, HLA-G, HMGN1, HNRNPH2, HNRNPU, HOMER1, HOXA1, HRAS, HS3ST5, HSD11B1, HTR1B, HTR3A, HTR3C, HUWE1, HYDIN, ICA1, IGF1, IL1R2, IL1RAPL1, IL1RAPL2, ILF2, IMMP2L, INPP1, INTS1, INTS6, IQGAP3, IQSEC2, IRF2BPL, ITGB3, ITPR1, ITSN1, JARID2, JMJD1C, KANK1, KANSL1, KAT2B, KAT6A, KAT6B, KATNAL1, KATNAL2, KCNB1, KCNC1, KCND2, KCND3, KCNJ10, KCNJ15, KCNK7, KCNMA1, KCNQ2, KCNQ3, KCNS3, KCTD13, KDM1B, KDM3B, KDM4B, KDM4C, KDM5B, KDM5C, KDM6A, KDM6B, KHDRBS2, KIAA0232, KIAA1586, KIF13B, KIF14, KIF5C, KIRREL3, KLF16, KMT2A, KMT2C, KMT2E, KMT5B, KNG1, KPTN, KRR1, KRT26, LAMA1, LAMB1, LAS1L, LDB1, LDLR, LEO1, LEP, LILRB2, LIN7B, LMX1B, LNPK, LRBA, LRFN2, LRFN5, LRP1, LRP2, LRRC1, LRRC4, LRRC4C, LZTR1, LZTS2, MACROD2, MAGEL2, MAOA, MAOB, MAP1A, MAPK3, MARK1, MBD1, MBD3, MBD4, MBD5, MBD6, MBOAT7, MCM4, MCM6, MCPH1, MDGA2, MECP2, MED12L, MED13, MED13L, MEF2C, MEGF10, MEGF11, MEIS2, MEMO1, MET, METTL26, MFRP, MIB1, MKX, MLANA, MNT, MRTFB, MSANTD2, MSL3, MSR1, MSX2, MTF1, MTHFR, MTOR, MUC12, MUC4, MYH10, MYH4, MYH9, MYLK, MYO16, MYO1E, MYO5A, MYO5C, MYO9B, MYOCD, MYT1L, NAA15, NAALADL2, NACC1, NAV2, NBEA, NCAPH2, NCKAP1, NCKAP5, NCOA1, NCOR1, NDUFA5, NEGR1, NEO1, NEXMIF, NF1, NFE2L3, NFIA, NFIB, NFIX, NINL, NIPA1, NIPA2, NIPBL, NLGN1, NLGN2, NLGN3, NLGN4X, NLGN4Y, NOVA2, NPAS2, NR1D1, NR2F1, NR3C2, NR4A2, NRCAM, NRP2, NRXN1, NRXN2, NRXN3, NSD1, NSD2, NSMCE3, NTNG1, NTNG2, NTRK1, NTRK2, NTRK3, NUAK1, NUDCD2, NUP133, NUP155, NXF1, NXPH1, OCRL, ODAD4, OFD1, OPHN1, OR1C1, OR2M4, OR2T10, OR52M1, OTUD7A, OTX1, OXT, OXTR, P2RX5, P4HA2, PACS1, PACS2, PAFAH1B2, PAH, PAK1, PAK2, PAPOLG, PARD3B, PATJ, PAX5, PAX6, PBX1, PCCA, PCCB, PCDH10, PCDH11X, PCDH15, PCDH19, PCDH9, PCDHA1, PCDHA10, PCDHA11, PCDHA12, PCDHA13, PCDHA2, PCDHA3, PCDHA4, PCDHA5, PCDHA6, PCDHA7, PCDHA8, PCDHA9, PCDHAC1, PCDHAC2, PCM1, PDCD1, PDE1C, PDK2, PEBP4, PER1, PER2, PEX7, PHB1, PHF12, PHF2, PHF21A, PHF3, PHF7, PHF8, PHIP, PHRF1, PIK3CG, PIK3R2, PITX1, PJA1, PLAUR, PLCB1, PLCD4, PLN, PLXNA3, PLXNA4, PLXNB1, PNPLA7, POGZ, POLA2, POLR3A, POMGNT1, POMT1, PON1, POT1, POU3F3, PPFIA1, PPM1D, PPP1R1B, PPP1R9B, PPP2CA, PPP2R1B, PPP2R5D, PPP5C, PREX1, PRICKLE1, PRICKLE2, PRKAR1B, PRKCA, PRKCB, PRKD1, PRKD2, PRKDC, PRKN, PRODH, PRPF39, PRR12, PRUNE2, PSD3, PSMD12, PTBP2, PTCHD1, PTEN, PTGS2, PTK7, PTPN11, PTPRB, PTPRC, PTPRT, PXDN, PYHIN1, QRICH1, RAB11FIP5, RAB2A, RAB39B, RAB43, RAC1, RAD21, RAD21L1, RAI1, RALA, RALGAPB, RANBP17, RAPGEF4, RASSF5, RBFOX1, RBM27, REEP3, RELN, RERE, RFX3, RGS7, RHEB, RHOXF1, RIMS1, RIMS2, RIMS3, RIT2, RLIM, RNF135, RNF25, RNF38, ROBO2, RORA, RORB, RPL10, RPS6KA2, RPS6KA3, RSRC1, SAE1, SAMD11, SASH1, SATB1, SATB2, SBF1, SCAF4, SCFD2, SCN1A, SCN2A, SCN4A, SCN8A, SCN9A, SCP2, SDC2, SEMA5A, SERPINE1, SET, SETBP1, SETD1A, SETD1B, SETD2, SETD5, SETDB1, SETDB2, SEZ6L2, SF3B1, SGSH, SGSM3, SH3RF3, SHANK1, SHANK2, SHANK3, SHOX, SIK1, SIN3A, SKI, SLC12A5, SLC1A1, SLC1A2, SLC22A15, SLC22A9, SLC24A2, SLC25A12, SLC25A27, SLC25A39, SLC27A4, SLC29A4, SLC35B1, SLC38A10, SLC45A1, SLC4A10, SLC6A1, SLC6A3, SLC6A4, SLC6A8, SLC7A3, SLC7A5, SLC7A7, SLC9A6, SLC9A9, SLCO1B3, SLITRK5, SMAD4, SMARCA2, SMARCA4, SMARCC2, SMC1A, SMC3, SMG6, SMURF1, SNAP25, SND1, SNTG2, SNX14, SNX5, SOD1, SON, SORCS3, SOX5, SOX6, SPARCL1, SPAST, SPEN, SPP2, SRCAP, SRGAP3, SRPRA, SRSF11, SSRP1, ST7, ST8SIA2, STAG1, STK39, STX1A, STXBP1, STXBP5, STYK1, SUPT16H, SYAP1, SYBU, SYCE1, SYN1, SYN2, SYNCRIP, SYNE1, SYNGAP1, SYNJ1, SYP, SYT1, SYT17, TAF1, TAF1C, TAF6, TANC2, TAOK1, TAOK2, TBC1D23, TBC1D31, TBC1D5, TBCK, TBL1X, TBL1XR1, TBR1, TBX1, TBX22, TCF20, TCF4, TCF7L2, TDO2, TECTA, TEK, TERB2, TERF2, TET2, TET3, TFB2M, THBS1, THRA, TLK2, TM4SF19, TM4SF20, TM9SF4, TMEM134, TMEM39B, TMLHE, TNRC6B, TNS2, TOP3B, TPO, TRAF7, TRAPPC2L, TRAPPC6B, TRAPPC9, TRIM23, TRIM32, TRIM33, TRIO, TRIP12, TRPC6, TRPM1, TRRAP, TSC1, TSC2, TSHZ3, TSLIG3C, TSPAN17, TSPAN4, TSPAN7, TSPOAP1, TTI2, TTN, TUBGCP5, UBE2H, UBE3A, UBE3C, UBN2, UBR1, UBR5, UIMC1, UNC13A, UNC5D, UNC79, UNC80, UPF2, UPF3B, USH2A, USP15, USP45, USP7, USP9X, USP9Y, VAMP2, VASH1, VDR, VEZF1, VIL1, VPS13B, VSIG4, VWA7, WAC, WASF1, WDFY3, WDFY4, WDR26, WNK3, WNT1, WWOX, WWP1, XPC, XPO1, XRCC6, YEATS2, YTHDC2, YWHAE, YWHAG, YY1, ZBTB16, ZBTB20, ZC3H11A, ZC3H4, ZFYVE26, ZMIZ1, ZMYM2, ZMYND11, ZMYND8, ZNF18, ZNF292, ZNF385B, ZNF462, ZNF517, ZNF548, ZNF559, ZNF626, ZNF713, ZNF774, ZNF804A, ZNF827, ZSWIM6, ZWILCH
Column: Table_5.xlsx-Supplementary_Table_5-Supplementary_Table_5_Information_of_autism_candidates_from_SFARI
Caption: Click here for additional data file

Genes (997): ABAT, ABCA10, ABCA13, ABCA7, ACE, ACHE, ACTB, ACTL6B, ACTN4, ACY1, ADA, ADCY3, ADCY5, ADK, ADNP, ADORA2A, ADORA3, ADRB2, ADSL, ADSS2, AFF2, AGAP1, AGAP2, AGAP5, AGBL4, AGMO, AGO1, AGO2, AGO3, AGO4, AGTR2, AHDC1, AHI1, AHNAK, AKAP9, ALDH1A3, ALDH5A1, ALG6, AMPD1, AMT, ANK2, ANK3, ANKRD11, ANKS1B, ANXA1, AP1S2, AP2S1, APBA2, APBB1, APH1A, AR, ARHGAP11B, ARHGAP32, ARHGAP5, ARHGEF10, ARHGEF9, ARID1B, ARID2, ARNT2, ARX, ASAP2, ASB14, ASH1L, ASMT, ASPM, ASTN2, ASXL3, ATP10A, ATP1A1, ATP1A3, ATP2B2, ATP6V0A2, ATRX, AUTS2, AVPR1A, AVPR1B, AZGP1, BAZ2B, BBS4, BCAS1, BCKDK, BCL11A, BCORL1, BICDL1, BICRA, BIRC6, BRAF, BRCA2, BRD4, BRINP3, BRSK2, BRWD3, BST1, BTAF1, BTRC, C12orf57, C15orf62, CA6, CACNA1A, CACNA1B, CACNA1C, CACNA1D, CACNA1E, CACNA1F, CACNA1G, CACNA1H, CACNA1I, CACNA2D1, CACNA2D3, CACNB1, CACNB2, CADM1, CADM2, CADPS, CADPS2, CAMK2A, CAMK2B, CAMK4, CAPN12, CAPRIN1, CARD11, CASK, CASZ1, CC2D1A, CCDC88C, CCDC91, CCIN, CCNG1, CCNK, CCSER1, CCT4, CD276, CD38, CD99L2, CDC42BPB, CDH10, CDH11, CDH13, CDH22, CDH8, CDH9, CDK13, CDK8, CDKL5, CDON, CECR2, CELF4, CELF6, CEP135, CEP290, CEP41, CGNL1, CHAMP1, CHD1, CHD2, CHD3, CHD7, CHD8, CHKB, CHM, CHMP1A, CHRM3, CHRNA7, CHRNB3, CIB2, CIBAR2, CIC, CIMAP1D, CLASP1, CLCN4, CLIP2, CLN8, CLTCL1, CMIP, CMPK2, CNGB3, CNKSR2, CNOT1, CNOT3, CNR1, CNTN3, CNTN4, CNTN5, CNTN6, CNTNAP2, CNTNAP3, CNTNAP4, CNTNAP5, COL28A1, CORO1A, CPEB4, CPT2, CPZ, CR1, CREBBP, CSDE1, CSMD1, CSNK1E, CSNK1G1, CSNK2A1, CTCF, CTNNA2, CTNNA3, CTNNB1, CTNND2, CTTNBP2, CUL3, CUL7, CUX1, CUX2, CX3CR1, CYFIP1, CYLC2, CYP11B1, CYP27A1, DAGLA, DAPP1, DCC, DDC, DDHD2, DDX3X, DDX53, DEAF1, DENR, DEPDC5, DHCR7, DHX30, DIP2A, DIP2C, DIPK2A, DISC1, DIXDC1, DLG1, DLG2, DLG4, DLGAP1, DLGAP2, DLGAP3, DLL1, DLX2, DLX3, DLX6, DMD, DMPK, DMWD, DMXL2, DNAH10, DNAH17, DNAH3, DNER, DNMT3A, DOCK1, DOCK4, DOCK8, DOLK, DPP10, DPP3, DPP4, DPP6, DPYD, DPYSL2, DPYSL3, DRD1, DRD2, DRD3, DSCAM, DST, DUSP15, DVL3, DYDC1, DYDC2, DYNC1H1, DYRK1A, EBF3, EEF1A2, EFR3A, EGR3, EHMT1, EIF3G, EIF4E, EIF4G1, ELAVL2, ELAVL3, ELOVL2, ELP4, EMSY, EN2, ENPP1, EP300, EP400, EPC2, EPHB2, EPPK1, ERBIN, ERG, ERMN, ESR2, ESRRB, ETFB, EXOC3, EXOC5, EXOC6, EXOC6B, EXT1, FABP4, FABP5, FAM47A, FAN1, FAT1, FBN1, FBRSL1, FBXO11, FBXO33, FBXO40, FCRL6, FEZF2, FGA, FGF14, FGFR1, FHIT, FMR1, FOXG1, FOXP1, FOXP2, FRK, FRMPD4, FXN, GABBR2, GABRA3, GABRA4, GABRB2, GABRB3, GABRG3, GALNT10, GALNT13, GALNT14, GALNT2, GALNT8, GAS2, GATM, GDA, GFAP, GGNBP2, GIGYF1, GIGYF2, GLIS1, GLO1, GLRA2, GNAI1, GNAS, GNB1L, GOLM2, GPC4, GPC6, GPD2, GPHN, GPR37, GPR85, GPX1, GRIA1, GRIA2, GRID1, GRID2, GRID2IP, GRIK2, GRIK3, GRIK4, GRIK5, GRIN1, GRIN2A, GRIN2B, GRIP1, GRM5, GRM7, GSTM1, GTF2I, GUCY1A2, H2BC11, HCFC1, HCN1, HDAC4, HDAC8, HDLBP, HECTD4, HECW2, HEPACAM, HERC2, HIVEP2, HIVEP3, HLA-A, HLA-B, HLA-DPB1, HLA-DRB1, HLA-G, HMGN1, HNRNPH2, HNRNPU, HOMER1, HOXA1, HRAS, HS3ST5, HSD11B1, HTR1B, HTR3A, HTR3C, HUWE1, HYDIN, ICA1, IGF1, IL1R2, IL1RAPL1, IL1RAPL2, ILF2, IMMP2L, INPP1, INTS1, INTS6, IQGAP3, IQSEC2, IRF2BPL, ITGB3, ITPR1, ITSN1, JARID2, JMJD1C, KANK1, KANSL1, KAT2B, KAT6A, KAT6B, KATNAL1, KATNAL2, KCNB1, KCNC1, KCND2, KCND3, KCNJ10, KCNJ15, KCNK7, KCNMA1, KCNQ2, KCNQ3, KCNS3, KCTD13, KDM1B, KDM3B, KDM4B, KDM4C, KDM5B, KDM5C, KDM6A, KDM6B, KHDRBS2, KIAA0232, KIAA1586, KIF13B, KIF14, KIF5C, KIRREL3, KLF16, KMT2A, KMT2C, KMT2E, KMT5B, KNG1, KPTN, KRR1, KRT26, KRTAP11-1, LAMA1, LAMB1, LAS1L, LDB1, LDLR, LEO1, LEP, LILRB2, LIN7B, LMX1B, LNPK, LRBA, LRFN2, LRFN5, LRP1, LRP2, LRRC1, LRRC4, LRRC4C, LZTR1, LZTS2, MACROD2, MAGEL2, MAOA, MAOB, MAP1A, MAPK3, MARK1, MBD1, MBD3, MBD4, MBD5, MBD6, MBOAT7, MCM4, MCM6, MCPH1, MDGA2, MECP2, MED12L, MED13, MED13L, MEF2C, MEGF10, MEGF11, MEIS2, MEMO1, MET, METTL26, MFRP, MIB1, MKX, MLANA, MNT, MRTFB, MSANTD2, MSL3, MSR1, MSX2, MTF1, MTHFR, MTOR, MUC12, MUC4, MYH10, MYH4, MYH9, MYLK, MYO16, MYO1E, MYO5A, MYO5C, MYO9B, MYOCD, MYT1L, NAA15, NAALADL2, NACC1, NAV2, NBEA, NCAPH2, NCKAP1, NCKAP5, NCOA1, NCOR1, NDUFA5, NEGR1, NEO1, NEXMIF, NF1, NFE2L3, NFIA, NFIB, NFIX, NINL, NIPA1, NIPA2, NIPBL, NLGN1, NLGN2, NLGN3, NLGN4X, NLGN4Y, NOTCH2NLA, NOVA2, NPAS2, NR1D1, NR2F1, NR3C2, NR4A2, NRCAM, NRP2, NRXN1, NRXN2, NRXN3, NSD1, NSD2, NSMCE3, NTNG1, NTNG2, NTRK1, NTRK2, NTRK3, NUAK1, NUDCD2, NUP133, NUP155, NXF1, NXPH1, OCRL, ODAD4, OFD1, OPHN1, OR1C1, OR2M4, OR2T10, OR52M1, OTUD7A, OTX1, OXT, OXTR, P2RX5, P4HA2, PACS1, PACS2, PAFAH1B2, PAH, PAK1, PAK2, PALS2, PAPOLG, PARD3B, PATJ, PAX5, PAX6, PBX1, PCCA, PCCB, PCDH10, PCDH11X, PCDH15, PCDH19, PCDH9, PCDHA1, PCDHA10, PCDHA11, PCDHA12, PCDHA13, PCDHA2, PCDHA3, PCDHA4, PCDHA5, PCDHA6, PCDHA7, PCDHA8, PCDHA9, PCDHAC1, PCDHAC2, PCM1, PDCD1, PDE1C, PDK2, PEBP4, PER1, PER2, PEX7, PHB1, PHF12, PHF2, PHF21A, PHF3, PHF7, PHF8, PHIP, PHRF1, PIK3CG, PIK3R2, PITX1, PJA1, PLAUR, PLCB1, PLCD4, PLN, PLXNA3, PLXNA4, PLXNB1, PNPLA7, POGZ, POLA2, POLR3A, POMGNT1, POMT1, PON1, POT1, POU3F3, PPFIA1, PPM1D, PPP1R1B, PPP1R9B, PPP2CA, PPP2R1B, PPP2R5D, PPP5C, PREX1, PRICKLE1, PRICKLE2, PRKAR1B, PRKCA, PRKCB, PRKD1, PRKD2, PRKDC, PRKN, PRODH, PRPF39, PRR12, PRUNE2, PSD3, PSMD12, PTBP2, PTCHD1, PTEN, PTGS2, PTK7, PTPN11, PTPRB, PTPRC, PTPRT, PXDN, PYHIN1, QRICH1, RAB11FIP5, RAB2A, RAB39B, RAB43, RAC1, RAD21, RAD21L1, RAI1, RALA, RALGAPB, RANBP17, RAPGEF4, RASSF5, RBFOX1, RBM27, REEP3, RELN, RERE, RFX3, RGS7, RHEB, RHOXF1, RIMS1, RIMS2, RIMS3, RIT2, RLIM, RNF135, RNF25, RNF38, ROBO2, RORA, RORB, RPL10, RPS10, RPS6KA2, RPS6KA3, RSRC1, SAE1, SAMD11, SASH1, SATB1, SATB2, SBF1, SCAF4, SCFD2, SCN1A, SCN2A, SCN4A, SCN8A, SCN9A, SCP2, SDC2, SEMA5A, SERPINE1, SETBP1, SETD1A, SETD1B, SETD2, SETD5, SETDB1, SETDB2, SEZ6L2, SF3B1, SGSH, SGSM3, SH3RF3, SHANK1, SHANK2, SHANK3, SHOX, SIK1, SIN3A, SKI, SLC12A5, SLC1A1, SLC1A2, SLC22A15, SLC22A9, SLC24A2, SLC25A12, SLC25A27, SLC25A39, SLC27A4, SLC29A4, SLC35B1, SLC38A10, SLC45A1, SLC4A10, SLC6A1, SLC6A3, SLC6A4, SLC6A8, SLC7A3, SLC7A5, SLC7A7, SLC9A6, SLC9A9, SLCO1B3, SLITRK5, SMAD4, SMARCA2, SMARCA4, SMARCC2, SMC1A, SMC3, SMG6, SMURF1, SNAP25, SND1, SNTG2, SNX14, SNX5, SOD1, SORCS3, SOS1, SOX5, SOX6, SPARCL1, SPAST, SPEN, SPP2, SRCAP, SRGAP3, SRPRA, SRSF11, SSRP1, ST7, ST8SIA2, STAG1, STK39, STX1A, STXBP1, STXBP5, STYK1, SUPT16H, SYAP1, SYBU, SYCE1, SYN1, SYN2, SYNCRIP, SYNE1, SYNGAP1, SYNJ1, SYP, SYT1, SYT17, TAF1, TAF1C, TAF6, TANC2, TAOK1, TAOK2, TBC1D23, TBC1D31, TBC1D5, TBCK, TBL1X, TBL1XR1, TBR1, TBX1, TBX22, TCF20, TCF4, TCF7L2, TDO2, TECTA, TEK, TERB2, TERF2, TET2, TET3, TFB2M, THBS1, THRA, TLK2, TM4SF19, TM4SF20, TM9SF4, TMEM134, TMEM39B, TMLHE, TNRC6B, TNS2, TOP3B, TPO, TRAF7, TRAPPC2L, TRAPPC6B, TRAPPC9, TRIM23, TRIM32, TRIM33, TRIO, TRIP12, TRPC6, TRPM1, TRRAP, TSC1, TSC2, TSHZ3, TSLIG3C, TSPAN17, TSPAN4, TSPAN7, TSPOAP1, TTI2, TTN, TUBGCP5, UBE2H, UBE3A, UBE3C, UBN2, UBR1, UBR5, UIMC1, UNC13A, UNC5D, UNC79, UNC80, UPF2, UPF3B, USH2A, USP15, USP45, USP7, USP9X, USP9Y, VAMP2, VASH1, VDR, VEZF1, VIL1, VPS13B, VSIG4, VWA7, WAC, WASF1, WDFY3, WDFY4, WDR26, WNK3, WNT1, WWOX, WWP1, XPC, XPO1, XRCC6, YEATS2, YTHDC2, YWHAE, YWHAG, YY1, ZBTB16, ZBTB20, ZC3H11A, ZC3H4, ZFYVE26, ZMIZ1, ZMYM2, ZMYND11, ZMYND8, ZNF18, ZNF292, ZNF385B, ZNF462, ZNF517, ZNF548, ZNF559, ZNF626, ZNF713, ZNF774, ZNF804A, ZNF827, ZSWIM6, ZWILCH
Column: Table_5.xlsx-Supplementary_Table_5-Unnamed_2
Caption: Click here for additional data file

Paper: PMC8630694
